Paper: PMC10119529
Gene lists read by software from the paper's tables and supplementary files (Rummagene). Names were converted to human gene symbols, whatever the organism studied; row order is not kept.

Column: 13054_2023_4436_MOESM1_ESM.docx-0-Genes; 13054_2023_Article_4436.nxml--Genes
Caption: transcript. For each gene analyzed individually, patients with a value above the threshold (for C3AR**1**)  Additional file 1: Table S1. Table summarizing diagnostic performances of identified genes in the discovery cohort, based on OOP ROC threshold computation. Table S2. Table comparing low and high-risk patients, for previously reported biomarkers as being associated with poor outcomes in ICU. Fig. S1. ROC (Receiver Operating Characteristics) curve with AUC (area under the curve) value of the ability of the OOP-Tscore obtained at day 5–7 to distinguish between patients that will develop or not at least an ICU-acquired infection during their ICU stay
Genes (7): ZAP70 CX3CR1 IL1R2 S100A9 C3AR1 TDRD9 CD177
